Paper: PMC12173235
Gene lists read by software from the paper's tables and supplementary files (Rummagene). Names were converted to human gene symbols, whatever the organism studied; row order is not kept.

Column: pone.0326212.s002.docx-0-Gene
Genes (5): BEX1, FURIN, GAPDH, GNMT, SEMA4B
